Paper: PMC12322129
Gene lists read by software from the paper's tables and supplementary files (Rummagene). Names were converted to human gene symbols, whatever the organism studied; row order is not kept.

Column: 41416_2025_3051_MOESM2_ESM.xlsx-Sheet2-Unnamed_0
Genes (46): SMARCA2, BARD1, NHEJ1, RBBP8, NEIL1, SMARCAL1, ERCC6, PRKDC, POLD1, MSH2, RIF1, NUDT1, ATR, RAD23A, FANCL, PARP1, MDC1, RAD54L, BRCC3, TIMELESS, BLM, EXO1, REV3L, RAD51B, POLD3, FANCA, XRCC5, NBN, BRCA2, SMARCA5, ATM, POLL, POLI, RAD17, HELLS, PMS2, POLB, RAD54B, BRCA1, PMS1, CDK12, TOP2B, SSRP1, RAD21, POLQ, RECQL4
